Paper: PMC5906131 (part 2 of 2)
Gene lists read by software from the paper's tables and supplementary files (Rummagene). Names were converted to human gene symbols, whatever the organism studied; row order is not kept.

Column: mmc2.xlsx-TF-ADNP
Caption: al., 2015, Chiu et al., 2017, Sumazin et al., 2011. Data are provided in **Tables S1**  Table S1. Regulators and Effectors Analyzed, Related to Figure 1
Genes (641): AHR AIRE ALX1 ALX3 ALX4 AR ARID3A ARID5B ARNT ARNT2 ARX ATF1 ATF2 ATF3 ATF4 ATF5 ATF6 ATF7 BACH1 BACH2 BARHL2 BARX1 BARX2 BATF BATF3 BCL6 BCL6B BHLHA15 BHLHE22 BHLHE23 BHLHE40 BHLHE41 BMAL1 BMAL2 BPTF BRCA1 CBFB CDC5L CDX1 CDX2 CEBPA CEBPB CEBPD CEBPE CEBPG CEBPZ CENPB CLOCK CPEB1 CREB1 CREB3 CREB3L1 CREB5 CREM CRX CSTA CTCF CUX1 CUX2 CXXC1 DBP DDIT3 DLX1 DLX2 DLX3 DLX4 DLX5 DLX6 DMAP1 DMBX1 DPRX DUXA E2F1 E2F2 E2F3 E2F4 E2F5 E2F6 E2F7 E2F8 E4F1 EBF1 EGR1 EGR2 EGR3 EGR4 EHF ELF1 ELF2 ELF3 ELF4 ELF5 ELK1 ELK3 ELK4 EMX1 EMX2 EN1 EN2 ENO1 EOMES EP300 EPAS1 ERF ERG ESR1 ESR2 ESRRA ESRRB ESRRG ESX1 ETS1 ETS2 ETV1 ETV2 ETV3 ETV4 ETV5 ETV6 ETV7 EVX1 FEV FIGLA FLI1 FOS FOSB FOSL1 FOSL2 FOXA1 FOXA2 FOXA3 FOXB1 FOXC1 FOXC2 FOXD1 FOXD2 FOXD3 FOXF1 FOXF2 FOXG1 FOXH1 FOXI1 FOXJ1 FOXJ2 FOXJ3 FOXK1 FOXL1 FOXM1 FOXN1 FOXO1 FOXO3 FOXO4 FOXP1 FOXP2 FOXP3 FOXQ1 FUBP1 GABPA GABPB1 GABPB2 GATA1 GATA2 GATA3 GATA4 GATA5 GATA6 GBX2 GCM1 GCM2 GFI1 GFI1B GLI1 GLI2 GLI3 GLIS1 GLIS2 GLIS3 GMEB2 GRHL1 GSC GSX1 GSX2 GTF2A1 GTF2A2 GTF2I GZF1 HAND1 HAND2 HBP1 HES1 HES5 HES6 HES7 HESX1 HEY1 HEY2 HEYL HIC1 HIC2 HIF1A HINFP HIVEP1 HIVEP2 HLF HLTF HMBOX1 HMGA1 HMGA2 HMGB2 HMGB3 HMX1 HMX2 HNF1A HNF1B HNF4A HNF4G HOMEZ HOXA1 HOXA10 HOXA13 HOXA2 HOXA4 HOXA5 HOXA6 HOXA7 HOXA9 HOXB1 HOXB13 HOXB2 HOXB3 HOXB5 HOXB6 HOXB7 HOXB8 HOXC10 HOXC11 HOXC13 HOXC6 HOXC8 HOXD10 HOXD11 HOXD13 HOXD4 HOXD8 HOXD9 HSF1 HSF2 HSF4 ID1 ID4 IKZF1 IKZF2 INSM1 IRF1 IRF2 IRF3 IRF4 IRF5 IRF7 IRF8 IRF9 IRX2 IRX4 IRX5 ISL1 ISL2 ISX JDP2 JUN JUNB JUND KLF1 KLF12 KLF13 KLF14 KLF15 KLF16 KLF3 KLF4 KLF5 KLF6 KLF8 LBX2 LEF1 LHX2 LHX3 LHX4 LHX6 LHX9 LMO2 LMX1A LMX1B MAF MAFA MAFB MAFF MAFG MAFK MAX MAZ MBD2 MECOM MECP2 MEF2A MEF2B MEF2C MEF2D MEIS1 MEIS2 MEIS3 MEOX1 MEOX2 MESP1 MGA MITF MIXL1 MLX MLXIPL MNT MNX1 MSC MSX1 MSX2 MTF1 MXD3 MXD4 MXI1 MYB MYBL1 MYBL2 MYC MYCN MYF5 MYF6 MYOD1 MYOG MZF1 NANOG NCOR1 NCOR2 NEUROD1 NEUROD2 NEUROG2 NFAT5 NFATC1 NFATC2 NFATC3 NFATC4 NFE2 NFE2L1 NFE2L2 NFIA NFIB NFIC NFIL3 NFIX NFKB1 NFKB2 NFYA NFYB NFYC NHLH1 NHLH2 NKX2-1 NKX2-2 NKX2-3 NKX2-4 NKX2-5 NKX2-8 NKX3-1 NKX3-2 NKX6-1 NKX6-2 NOTO NPAS2 NR0B1 NR1D1 NR1H2 NR1H4 NR1I2 NR1I3 NR2C1 NR2C2 NR2E1 NR2E3 NR2F1 NR2F2 NR2F6 NR3C1 NR3C2 NR4A1 NR4A2 NR4A3 NR5A1 NR5A2 NR6A1 NRF1 NRL OLIG1 OLIG2 OLIG3 ONECUT1 ONECUT2 OTX1 OTX2 OVOL1 PATZ1 PAX1 PAX2 PAX3 PAX4 PAX5 PAX6 PAX7 PAX8 PAX9 PBX1 PBX3 PDX1 PGR PHOX2A PHOX2B PITX1 PITX2 PITX3 PKNOX1 PKNOX2 PLAG1 PLAGL1 POU1F1 POU2F1 POU2F2 POU2F3 POU3F1 POU3F2 POU3F3 POU3F4 POU4F1 POU4F2 POU4F3 POU5F1 POU5F1B POU6F1 POU6F2 PPARA PPARD PPARG PRDM1 PRDM4 PROP1 PROX1 PRRX1 PRRX2 PTF1A PURA RARA RARB RARG RAX RAX2 RBPJ REL RELA RELB REST RFX1 RFX2 RFX3 RFX4 RFX5 RFXANK RFXAP RHOXF1 RORA RORC RREB1 RUNX1 RUNX2 RUNX3 RXRA RXRB RXRG SCRT1 SCRT2 SHOX2 SIX2 SIX5 SMAD1 SMAD2 SMAD3 SMAD4 SMAD5 SMAD6 SMAD7 SMAD9 SMARCA1 SMARCA5 SMARCC1 SMARCC2 SNAI1 SNAI2 SNAI3 SOX10 SOX13 SOX14 SOX15 SOX17 SOX18 SOX2 SOX21 SOX4 SOX5 SOX7 SOX8 SOX9 SP1 SP2 SP3 SP4 SP8 SPDEF SPI1 SPIB SPIC SPZ1 SREBF1 SREBF2 SRF SRY SSRP1 STAT1 STAT2 STAT3 STAT4 STAT5A STAT5B STAT6 TAL1 TBP TBR1 TBX1 TBX15 TBX19 TBX2 TBX21 TBX3 TBX4 TBX5 TBXT TCF12 TCF3 TCF4 TCF7 TCF7L1 TCF7L2 TEAD1 TEAD2 TEAD3 TEAD4 TEF TFAP2A TFAP2B TFAP2C TFAP2D TFAP2E TFAP4 TFCP2 TFDP1 TFE3 TFEB TFEC TGIF1 TGIF2 TGIF2LX THAP1 THRA THRB TLX1 TLX2 TLX3 TP53 TP63 TP73 TWIST1 UBP1 UBTF USF1 USF2 VAX1 VAX2 VDR VENTX VSX1 VSX2 WT1 XBP1 YBX1 YY1 YY2 ZBTB14 ZBTB16 ZBTB18 ZBTB33 ZBTB4 ZBTB49 ZBTB6 ZBTB7A ZBTB7B ZBTB7C ZEB1 ZFHX3 ZFX ZHX1 ZHX2 ZHX3 ZIC1 ZIC2 ZIC3 ZIC4 ZKSCAN3 ZNF143 ZNF148 ZNF219 ZNF232 ZNF263 ZNF281 ZNF282 ZNF333 ZNF350 ZNF354C ZNF384 ZNF410 ZNF423 ZNF524 ZNF589 ZNF713 ZNF740 ZNF75A ZNF784 ZSCAN16 ZSCAN4

Column: mmc2.xlsx-RBP-AARS
Caption: al., 2015, Chiu et al., 2017, Sumazin et al., 2011. Data are provided in **Tables S1**  Table S1. Regulators and Effectors Analyzed, Related to Figure 1
Genes (95): AGGF1 AKAP8L AUH BCCIP BUD13 CPSF6 CSTF2T DDX24 DDX3X DDX42 DDX55 DDX6 DGCR8 DKC1 DROSHA EFTUD2 EIF3D EIF4G2 EWSR1 FAM120A FASTKD2 FASTKD4 FKBP4 FMR1 FXR1 FXR2 GNL3 GRSF1 GRWD1 GTF2F1 HLTF HNRNPA1 HNRNPC HNRNPK HNRNPM HNRNPU HNRNPUL1 IGF2BP1 IGF2BP2 IGF2BP3 ILF3 KHDRBS1 KHSRP LARP4 LARP7 LIN28B LSM11 METAP2 MTPAP NCBP2 NKRF NOL12 NONO NPM1 PCBP2 PPIG PPIL4 PRPF8 PTBP1 PUM2 QKI RBFOX2 RBM15 RBM22 RBM27 RO60 RPS11 RPS5 SAFB2 SBDS SF3A3 SF3B4 SFPQ SLBP SLTM SMNDC1 SND1 SRSF1 SRSF7 SRSF9 TAF15 TARDBP TIA1 TNRC6A TRA2A U2AF1 U2AF2 UCHL5 UPF1 XRCC6 XRN2 YBX3 YWHAG ZNF622 ZRANB2

Column: mmc5.xlsx-verified_miRNA_targets-ACP1
Caption: 2017, Sumazin et al., 2011. Data are provided in Tables S1, S2, S3, and **S4**  Table S4. Experimentally Verified miRNA and TF Targets, Related to Figure 1
Genes (2452): AACS AARSD1 ABCA1 ABCA8 ABCB1 ABCB11 ABCB9 ABCC1 ABCC3 ABCC4 ABCE1 ABCF2 ABCG2 ABHD10 ABHD11 ABHD17C ABHD5 ABL1 ABRACL ABTB1 ACAA2 ACADM ACBD3 ACP2 ACSL1 ACSL4 ACTA2 ACTB ACTG1 ACTN1 ACTR1A ACTR2 ACTR8 ACVR1 ACVR1B ACVR1C ACVR2A ACVR2B ADAM10 ADAM12 ADAM17 ADAM9 ADAMTS1 ADAMTS13 ADAMTS9 ADAR ADCY6 ADGRG1 ADIPOR2 ADORA2B ADPGK ADSS2 AFF1 AGMAT AGO1 AGO2 AGO3 AGO4 AGR2 AGRN AGTR1 AHR AHRR AIFM3 AK1 AK2 AKAP12 AKAP8 AKAP9 AKR1B10 AKR1C2 AKT1 AKT2 AKT3 ALCAM ALDH3A1 ALDH9A1 ALDOA ALG3 ALMS1 ALOX5AP ALPG ALPL AMD1 AMIGO2 AMMECR1 ANAPC1 ANAPC16 ANG ANK2 ANKFY1 ANKIB1 ANKRD13B ANKRD27 ANKRD29 ANKRD46 ANKRD52 ANLN ANP32A ANP32B ANPEP ANXA1 ANXA11 ANXA2 AP1G1 AP1M2 AP1S2 AP2A1 AP2M1 AP3B1 AP3D1 AP3M2 APAF1 APC APEX2 APH1A API5 APP AQP1 AQP4 AQP5 AR ARAF ARCN1 ARF3 ARF4 ARFIP1 ARFIP2 ARHGAP12 ARHGAP19 ARHGAP29 ARHGAP32 ARHGDIA ARHGEF1 ARHGEF18 ARHGEF3 ARID1A ARID2 ARID3A ARID3B ARID4B ARIH2 ARL10 ARL15 ARL2 ARL4C ARL5B ARL6IP5 ARMC10 ARMC2 ARNT ARPC1B ARPC3 ARPC5 ARPC5L ARRDC1 ARTN ASF1B ASH2L ASPRV1 ASS1 ASXL2 ATAD3B ATAT1 ATF4 ATF6 ATF6B ATG2B ATG3 ATG9A ATM ATOH8 ATP10D ATP11A ATP11C ATP1A2 ATP1B1 ATP2A2 ATP2B1 ATP5F1B ATP6V0A1 ATP6V0E1 ATP6V1B2 ATP6V1C1 ATP6V1F ATRX ATXN1 ATXN7 AURKA AURKB AVEN AXIN2 AXL B3GALNT1 B3GALT4 B4GALT1 BACE1 BACH1 BACH2 BAK1 BAMBI BAP1 BARD1 BASP1 BAX BAZ1A BBC3 BCAT1 BCKDHB BCL2 BCL2L1 BCL2L11 BCL2L2 BCL3 BCL6 BCL7A BDH2 BDNF BECN1 BET1 BGLAP BIRC2 BIRC3 BIRC5 BIRC6 BLCAP BLMH BLOC1S6 BMAL1 BMF BMI1 BMP1 BMP2K BMP7 BMPR1B BMPR2 BNIP2 BNIP3 BNIP3L BRAP BRCA1 BRCA2 BRD3 BRD7 BRI3BP BRPF3 BTBD3 BTG2 BTG3 BTK BTRC BUB1 C11orf58 C11orf65 C1D C1QBP C1orf56 C3orf18 C5orf15 C9orf78 CA12 CAB39 CACNA1C CACNA2D1 CADM1 CALCOCO2 CALM3 CAMK2G CAMTA1 CAND1 CAP1 CAPG CAPRIN1 CAPRIN2 CAPZA1 CARD10 CARD11 CARD19 CARD8 CARHSP1 CASC3 CASP3 CASP6 CASP7 CASP8 CASP8AP2 CASP9 CASR CAT CAV1 CAV2 CBFB CBLL1 CBLN2 CBR4 CBX1 CBX5 CBX7 CCDC25 CCDC43 CCDC82 CCKBR CCL1 CCL2 CCL20 CCL22 CCL26 CCL4 CCL8 CCN1 CCN2 CCN5 CCNA1 CCNA2 CCNB1 CCND1 CCND2 CCND3 CCNE1 CCNE2 CCNF CCNG1 CCNJ CCNL1 CCNT1 CCNT2 CCP110 CCR1 CCSAP CD164 CD24 CD247 CD274 CD276 CD34 CD40 CD40LG CD44 CD46 CD59 CD68 CD83 CD8A CD9 CDC14A CDC14B CDC25A CDC25B CDC25C CDC34 CDC40 CDC42 CDC6 CDC7 CDCA4 CDCA5 CDCA7 CDCA7L CDCP1 CDH1 CDH11 CDH2 CDH5 CDIPT CDK1 CDK10 CDK13 CDK14 CDK19 CDK2 CDK2AP1 CDK4 CDK5RAP1 CDK5RAP3 CDK6 CDK8 CDKAL1 CDKN1A CDKN1B CDKN1C CDKN2A CDKN2C CDKN3 CDX2 CEBPA CEBPB CEBPG CELF1 CELSR2 CEMIP2 CENPF CEP19 CEP41 CEP63 CEP72 CEP83 CERS2 CES1 CFH CFL2 CFLAR CFTR CGN CHAF1A CHD1 CHD4 CHD9 CHEK1 CHIC2 CHL1 CHMP2A CHMP2B CHODL CHORDC1 CHP1 CHPF2 CHRM1 CHRNB1 CHST11 CHST14 CHSY1 CHUK CIAO1 CIAO2A CIAPIN1 CKAP4 CKAP5 CLASP2 CLCN3 CLDN1 CLDN18 CLDND1 CLIC1 CLIC4 CLINT1 CLOCK CLU CMTM4 CNN3 CNOT4 CNOT6 CNOT8 CNOT9 CNPY3 CNPY4 COIL COL13A1 COL15A1 COL1A1 COL1A2 COL21A1 COL3A1 COL4A1 COL4A2 COL5A3 COL6A2 COL7A1 COMMD9 COPS6 COPS8 CORO1A CORO1C CORO2B COXFA4 CPAP CPEB2 CPEB3 CPEB4 CPED1 CPNE3 CPNE6 CPNE8 CPOX CPSF1 CPT1A CREB1 CREB3L2 CREB5 CREBBP CREBL2 CREBRF CREBZF CREG1 CRELD1 CRHBP CRIM1 CRK CRKL CROT CS CSDC2 CSE1L CSF1 CSF1R CSHL1 CSK CSNK1A1 CSNK1D CSNK2A1 CSRNP3 CSRP1 CTBP1 CTDSP1 CTDSP2 CTLA4 CTNNB1 CTNNBIP1 CTNND1 CTSC CTSK CTSL CUL2 CUL3 CUL4B CUL5 CUX1 CXCL12 CXCL8 CXCR4 CYB5R4 CYLD CYP19A1 CYP1A1 CYP1B1 CYP24A1 CYP2C8 CYP2J2 CYP2U1 CYP3A4 CYP51A1 CYP7A1 CYP8B1 DAAM1 DAB2IP DACT3 DAD1 DAPK1 DAXX DAZAP2 DBI DCAF7 DCBLD2 DCTD DCTPP1 DCUN1D2 DCX DDAH1 DDIT4 DDOST DDR1 DDX17 DDX3X DDX5 DEDD DEMA1 DENND10 DENND6A DEPDC1 DERA DERL1 DET1 DFFA DFFB DGAT1 DGCR2 DHCR24 DHFR DHX15 DHX40 DHX57 DICER1 DIO3 DIPK1A DIPK2A DKK1 DKK2 DLC1 DLG5 DLL1 DLX5 DMD DMTF1 DNAJB1 DNAJB11 DNAJB4 DNAJC1 DNAJC19 DNAJC27 DND1 DNM2 DNMT1 DNMT3A DNMT3B DNPEP DOCK4 DOCK5 DOCK7 DOHH DPH1 DPP7 DPY19L1 DPYSL2 DPYSL3 DRAM1 DRD1 DRD3 DSG2 DSP DSTYK DTD1 DTL DUSP1 DUSP10 DUSP12 DUSP2 DUSP23 DUSP5 DUSP6 DVL2 DZIP1 E2F1 E2F2 E2F3 E2F5 E2F6 EBP ECHDC1 ECI2 EDEM1 EDEM3 EDN1 EDNRA EED EEF1A2 EFEMP2 EFNA1 EFNA3 EFNB1 EFNB2 EGFL7 EGFR EGLN3 EGR1 EGR2 EGR3 EHD1 EHD2 EHMT1 EHMT2 EID1 EIF2S1 EIF3J EIF4A1 EIF4A2 EIF4E EIF4EBP1 EIF4G2 ELAVL1 ELAVL4 ELF4 ELF5 ELK3 ELL3 ELMO2 ELMOD2 ELOVL1 ELOVL5 ELOVL6 EML4 EMP1 ENDOD1 ENOSF1 ENTPD1 ENTPD3 ENTPD4 EOMES EP300 EPAS1 EPB41L3 EPB41L4B EPHA2 EPHA4 EPHA5 EPHB4 EPN2 ERBB2 ERBB3 ERBB4 ERBIN ERC1 ERCC3 ERCC4 ERCC8 ERF ERG ERGIC3 ERH ERLIN2 ERMP1 ERRFI1 ESM1 ESR1 ESR2 ESRRA ETS1 ETS2 ETV6 EXOSC2 EYA1 EYA4 EZH2 EZR F11R F2 FA2H FABP3 FABP4 FADD FADS1 FADS2 FAF1 FAIM FAM117B FAM135A FAM13B FAM177A1 FAM199X FAM3C FAM81A FAM91A1 FANCD2 FANCG FAR1 FARP1 FAS FASLG FBLN2 FBLN5 FBN1 FBN2 FBXO28 FBXO31 FBXW11 FBXW7 FCHO2 FDPS FEN1 FERMT2 FGA FGB FGF2 FGF20 FGF7 FGF9 FGFR1 FGFR2 FGFR3 FGFRL1 FGG FHIT FIS1 FITM2 FLI1 FLT1 FLT3 FMNL2 FMOD FMR1 FN1 FNDC3A FNDC3B FNTB FOS FOSB FOSL1 FOXA1 FOXC1 FOXD1 FOXF2 FOXJ3 FOXM1 FOXN3 FOXO1 FOXO3 FOXO4 FOXP1 FOXP3 FRG1 FSCN1 FSTL1 FUNDC2 FURIN FUS FUT4 FXN FXR2 FYCO1 FZD1 FZD3 FZD7 FZD8 FZR1 G3BP1 G3BP2 G6PC1 G6PC3 G6PD GAB1 GABARAPL1 GADD45A GAK GALNT1 GALNT10 GALNT7 GALT GAPDH GAS2L1 GATA4 GATA6 GATM GBP3 GCA GCFC2 GCH1 GCLC GCM1 GCSAM GDAP1 GDE1 GEMIN2 GEMIN4 GEMIN7 GFM1 GFPT1 GFUS GGCT GGT5 GINM1 GJA1 GJC2 GLCCI1 GLI1 GLTP GLUL GMFB GMNN GNA13 GNAI2 GNAI3 GNG10 GNL3L GNPDA2 GNPNAT1 GOLGA5 GOLGA6A GOLGA7 GOLGB1 GOLM1 GOLPH3L GOLT1B GORASP2 GPAM GPC3 GPD1 GPD1L GPD2 GPM6B GPR137B GPR160 GPR78 GPS1 GPSM2 GPX2 GPX7 GRB2 GRIA1 GRIA2 GRIN2A GRM7 GRN GRPEL2 GSK3B GSN GSTM4 GSTP1 GTF2B GTF2H1 GTF2I GTPBP3 GTPBP8 GYS1 GZF1 H2AX H3-3B H3C11 H3C2 H4C1 HACD2 HACD3 HACE1 HADH HADHB HAL HAND2 HARS1 HARS2 HAS2 HBEGF HBP1 HCN2 HCN4 HDAC1 HDAC2 HDAC4 HDAC6 HDAC8 HDHD2 HEBP2 HECTD1 HELLS HERC4 HERC6 HERPUD1 HES1 HGS HIF1A HIF1AN HIPK2 HIPK3 HIVEP2 HK2 HLA-G HLTF HMBOX1 HMGA1 HMGA2 HMGB1 HMGN1 HMGN2 HMGXB4 HMOX1 HNF4A HNRNPD HNRNPDL HNRNPK HNRNPM HNRNPU HOMER2 HOXA1 HOXA10 HOXA11 HOXA3 HOXA5 HOXA7 HOXA9 HOXB5 HOXB7 HOXB8 HOXC13 HOXC8 HOXD10 HOXD8 HPF1 HPN HPS4 HPSE HRAS HRH1 HSD17B12 HSDL1 HSDL2 HSF2 HSP90B1 HSPA14 HSPA1A HSPA4 HSPB2 HSPB6 HSPD1 HSPG2 HTATIP2 HTR2C HTR3E IBSP ICAM1 ICOS ID1 ID2 ID3 ID4 IDH1 IDH2 IER3 IFIT5 IFITM1 IFNB1 IFNG IFNGR1 IFRD1 IFRD2 IFT38 IFT52 IGF1 IGF1R IGF2 IGF2BP1 IGF2BP2 IGF2R IGFBP1 IGFBP2 IGFBP3 IGFBP5 IKBIP IKBKB IKBKE IL10 IL11 IL11RA IL13 IL13RA1 IL17RB IL18 IL1A IL1B IL1R1 IL1RN IL2 IL24 IL32 IL6 IL6R ILK IMPA1 IMPDH1 IMPDH2 ING1 ING4 INO80C INPP5D INPP5F INPP5J INPPL1 INSIG2 INTS6 IP6K2 IPO4 IQGAP1 IQGAP3 IRAK1 IRAK2 IRAK3 IRF1 IRF2BPL IRF4 IRF5 IRS1 IRS2 ISCU ISY1 ISYNA1 ITCH ITGA11 ITGA2 ITGA5 ITGA9 ITGB1 ITGB3 ITGB4 ITGB8 ITIH5 ITPR1 ITPRID2 JADE1 JAG1 JAK1 JAK2 JAKMIP1 JARID2 JAZF1 JCHAIN JMY JUN JUNB JUND KANK1 KAT2B KATNA1 KBTBD2 KCNE1 KCNH1 KCNH2 KCNJ2 KCNMA1 KCNN4 KCNQ1 KCNQ2 KCNS3 KDM1A KDM1B KDM3A KDR KEAP1 KHSRP KIDINS220 KIF1A KIF20B KIF22 KIF23 KIF2A KIT KLB KLC1 KLF10 KLF11 KLF13 KLF15 KLF2 KLF4 KLF5 KLF6 KLF9 KLHL12 KLHL20 KLHL24 KLHL42 KLHL5 KLK1 KLK10 KLK6 KMT2A KMT5A KPNA3 KRAS KRCC1 KREMEN1 KREMEN2 KRT5 KRT7 KRT80 KRT85 KRTAP3-2 KRTAP5-9 KYAT3 L1CAM LACTB LAMB3 LAMC1 LAMC2 LAMTOR2 LAMTOR3 LAMTOR5 LARP4 LASP1 LAT2 LATS2 LCLAT1 LCOR LCORL LDAH LDHA LDLR LDLRAP1 LDOC1 LEF1 LEFTY1 LEFTY2 LGALS3 LGALS3BP LIF LIMCH1 LIN28A LIN28B LIN7C LITAF LMNB1 LMNB2 LMO2 LNX2 LOXL2 LPAR1 LPIN2 LPL LRG1 LRIF1 LRP1 LRP4 LRRC1 LRRC58 LRRC59 LRRC8A LRRC8C LRRFIP1 LRRK2 LTB LTN1 LUC7L2 LUZP1 LY6K LYPLA2 LYSET LZTFL1 M6PR MACC1 MAD2L1 MAD2L2 MAFB MAFG MAGEA12 MAGEA3 MAGEA6 MAGT1 MAN1A1 MAN2A1 MAOA MAP1A MAP1LC3B MAP2K1 MAP2K3 MAP2K4 MAP2K6 MAP3K1 MAP3K10 MAP3K11 MAP3K12 MAP3K14 MAP3K2 MAP3K7 MAP3K8 MAP3K9 MAP7D1 MAPK1 MAPK11 MAPK14 MAPK1IP1L MAPK3 MAPK7 MAPK8 MAPK8IP1 MAPK9 MAPRE1 MAPT MARCKS MARF1 MARS2 MASTL MAT2A MATR3 MAX MBD1 MBNL1 MBNL2 MBNL3 MCL1 MCM10 MCM2 MCM5 MCM8 MCPH1 MCU MDFIC MDGA1 MDM2 MDM4 MECP2 MED1 MED13 MED16 MED28 MED6 MEF2A MEF2C MEF2D MEIS1 MEIS2 MEOX2 MEP1A MERTK MEST MET MGME1 MGMT MIB1 MID1IP1 MIF MIS12 MITF MIXL1 MKNK2 MKRN1 MLEC MLH1 MLLT1 MLLT11 MMADHC MMD MMP1 MMP11 MMP12 MMP13 MMP14 MMP15 MMP16 MMP2 MMP24 MMP3 MMP7 MMP9 MMS19 MMS22L MNT MOAP1 MON2 MORC3 MOSPD2 MOV10 MPDU1 MPHOSPH9 MPL MPRIP MPZL1 MR1 MRC2 MRE11 MRM1 MRPL18 MRPL20 MRPS24 MRPS27 MRPS33 MSC MSH2 MSH3 MSH6 MSI2 MSMO1 MSN MSTN MTA1 MTA2 MTAP MTDH MTHFD2 MTMR12 MTMR14 MTMR3 MTMR6 MTNAP1 MTOR MTRR MTSS1 MTUS1 MTX1 MTX3 MUC1 MUC17 MXD1 MXD4 MYB MYBL1 MYBL2 MYC MYCBP MYCN MYD88 MYH1 MYH2 MYH4 MYH9 MYLIP MYO10 MYO1D MYO1E MYO5A MYO6 MYOCD MYORG MYRF MYRIP MYT1 N4BP1 NAA15 NAA25 NAA40 NABP1 NACC1 NAIP NAMPT NANOG NAPG NARS1 NASP NAV3 NCAM1 NCAPG NCAPG2 NCEH1 NCOA2 NCOA3 NCOA6 NCOR2 NDRG2 NECAP2 NECTIN1 NEDD4 NEDD9 NEFM NEK4 NEK6 NEK9 NELFCD NES NETO2 NEU1 NEUROD1 NF1 NF2 NFAT5 NFATC1 NFATC2 NFATC2IP NFE2L1 NFE2L2 NFIA NFIB NFIC NFIX NFKB1 NFKBIA NFKBIZ NFYB NFYC NHERF2 NHP2 NIBAN2 NID1 NIN NIPAL2 NIPBL NIPSNAP1 NIPSNAP2 NIT1 NKIRAS2 NKRF NLK NME4 NOB1 NOS2 NOS3 NOTCH1 NOTCH2 NOTCH3 NOTCH4 NOVA1 NPAT NPC1 NPNT NPR1 NPR3 NPTX1 NR0B2 NR1H3 NR1I2 NR2E1 NR2F2 NR2F6 NR3C1 NR3C2 NR4A2 NR4A3 NRAS NRP1 NRP2 NSD3 NSUN4 NSUN5 NT5C3A NT5DC1 NT5E NTF3 NTRK2 NTRK3 NTS NUCB1 NUCLEOLIN NUDT19 NUFIP2 NUMB NUMBL NUP58 NUP93 NUSAP1 NXN NXT2 OAF OAT ODC1 ODF2 ODR4 OGN OLR1 OMA1 ONECUT2 OSBPL2 OSBPL7 OSBPL8 OSCP1 OSGEPL1 OSMR OSTF1 OSTM1 OTUB1 OTULINL P2RX7 P4HA1 P4HA2 P4HB PA2G4 PABIR3 PABPC1 PACRGL PAFAH1B2 PAK1 PAK2 PAK3 PAK4 PALD1 PALM PALS1 PANX1 PAPOLA PAPSS2 PARD3 PARD6A PARP1 PARP16 PARP8 PAX3 PAX6 PAX7 PBK PBLD PBRM1 PBX3 PCBP1 PCDH8 PCDH9 PCGF5 PCNA PDCD4 PDCD6IP PDE12 PDE2A PDE3A PDGFA PDGFB PDGFRA PDGFRB PDHA2 PDIK1L PDK1 PDLIM5 PDLIM7 PDPN PDS5A PDS5B PEA15 PEBP1 PELI1 PERP PEX11B PEX11G PEX13 PEX7 PFKP PFN1 PFN2 PGF PGM1 PGM2 PGR PGRMC1 PGRMC2 PHB1 PHC2 PHF10 PHF14 PHF19 PHF20 PHKB PHLDB2 PHLPP1 PIAS1 PIAS3 PICALM PIEZO1 PIGF PIGR PIK3CA PIK3CD PIK3R1 PIK3R2 PIK3R4 PIM1 PIPOX PISD PITPNC1 PITX3 PKD2 PKIA PKM PKN2 PLAG1 PLAGL2 PLAT PLAU PLEC PLEKHA4 PLEKHA8 PLEKHB2 PLEKHG2 PLK1 PLK2 PLOD3 PLP2 PLS1 PLSCR3 PLXNB1 PLXND1 PMAIP1 PMS1 PNN PNP PNPLA6 PODXL POGK POGLUT3 POLA2 POLD1 POLD2 POLE2 POLE3 POLE4 POLR2C POLR2K POLR3D POLR3G POM121 POMC PON1 POU2F2 POU3F2 POU4F2 POU5F1 PPARA PPARG PPARGC1A PPAT PPIB PPIF PPL PPM1A PPM1D PPP1R10 PPP1R13B PPP1R13L PPP1R7 PPP2R2A PPP2R5A PPP2R5C PPP3CA PPP3R1 PPP5C PRAF2 PRAP1 PRC1 PRDM1 PRDM16 PRDX3 PRDX6 PREX1 PRIM1 PRIMPOL PRKAB1 PRKAR1A PRKAR2A PRKCE PRKCI PRKD1 PRKD2 PRKDC PRMT5 PRODH PROM1 PROX1 PRPF38A PRPF40A PRPS1 PRR15 PRRC2A PRRG4 PRSS21 PSAP PSAT1 PSEN1 PSMD10 PSMD2 PSME3 PSMG1 PTAR1 PTBP1 PTBP2 PTCD3 PTCH1 PTEN PTGFRN PTGS2 PTHLH PTK2 PTMA PTMS PTP4A2 PTP4A3 PTPA PTPN1 PTPN11 PTPN12 PTPN13 PTPN22 PTPN7 PTPN9 PTPRD PTPRF PTPRJ PTPRK PTPRN2 PTPRO PTPRU PTRH1 PTTG1IP PTX3 PURA PWP1 PWWP2A PXDN PXN PXYLP1 PYM1 QKI QSER1 QSOX2 RAB11FIP1 RAB11FIP2 RAB13 RAB14 RAB1B RAB21 RAB22A RAB23 RAB27B RAB28 RAB2A RAB30 RAB34 RAB40B RAB5C RAB6A RAB6B RAB9B RABEP1 RABGAP1 RABGAP1L RABIF RABL2A RABL2B RAC1 RACGAP1 RAD23B RAD51 RAD51C RAD52 RAD54L RAF1 RAI14 RALA RAN RANBP3 RAP1A RAP1B RAPGEF2 RARA RARB RARG RARS1 RASA1 RASD1 RASGRP1 RASSF2 RASSF5 RAVER2 RAX RB1 RB1CC1 RBAK RBFOX2 RBL1 RBL2 RBM19 RBM4 RBM47 RBM8A RBMS1 RBMXL1 RCAN1 RCN2 RCOR1 RDH10 RDX RECK RELA RELN RERE REST RET RFFL RFK RFT1 RFX1 RFX4 RGS2 RGS3 RHEB RHOA RHOB RHOC RHOG RHOT1 RICTOR RIDA RIN2 RNASEL RND3 RNF138 RNF144A RNF149 RNF213 RNPEPL1 ROBO1 ROBO2 ROCK1 ROCK2 RORC RP2 RPIA RPL29 RPP38 RPS6KA1 RPS6KA5 RPS7 RPTOR RRBP1 RRM1 RRM2 RRP1B RRP36 RRP8 RTCA RTKN RTN4 RUNX1 RUNX1T1 RUNX2 RUNX3 RXRB RYK S100A9 S100B S1PR1 SAC3D1 SACK1H SACM1L SAMD10 SAP30L SATB1 SATB2 SCAMP1 SCAMP3 SCARB1 SCRIB SCUBE2 SCYL1 SDC1 SDC4 SDCBP SDCBP2 SEC11A SEC11C SEC23A SEC23IP SEC24A SEC24D SEC62 SECISBP2 SEH1L SEL1L SELE SELENOI SEMA4D SENP8 SERBP1 SERINC3 SERINC5 SERP1 SERPINB5 SERPINB6 SERPINE1 SERPINE2 SERTAD2 SESN1 SET SETD4 SFPQ SFRP2 SFXN1 SGCB SGK3 SGPL1 SH2D4A SH3BGRL3 SH3BP4 SH3GL2 SH3PXD2A SH3PXD2B SHC1 SHLD2 SHMT2 SHOC2 SHTN1 SIAH1 SIGMAR1 SIRPA SIRT1 SIX1 SKAP2 SKI SLA SLAIN1 SLC11A2 SLC12A2 SLC12A4 SLC15A1 SLC15A4 SLC16A1 SLC16A10 SLC16A3 SLC16A9 SLC17A5 SLC1A4 SLC20A1 SLC22A5 SLC25A1 SLC25A13 SLC25A22 SLC25A23 SLC25A24 SLC25A30 SLC25A32 SLC25A40 SLC2A3 SLC2A4 SLC30A1 SLC30A7 SLC33A1 SLC35A1 SLC35A4 SLC35B3 SLC35F2 SLC35F6 SLC38A1 SLC38A2 SLC38A5 SLC39A10 SLC3A2 SLC44A1 SLC45A3 SLC4A10 SLC4A7 SLC50A1 SLC60A2 SLC75A1 SLC7A1 SLC7A11 SLC7A5 SLC7A6 SLITRK1 SLPI SMAD1 SMAD2 SMAD3 SMAD4 SMAD5 SMAD6 SMAD7 SMARCA2 SMARCA4 SMARCB1 SMARCD2 SMC1A SMCHD1 SMCO4 SMO SMOX SMYD3 SNAI1 SNAI2 SNAP23 SNAP25 SNAP29 SNAPIN SNCA SNX1 SNX19 SNX6 SOCS1 SOCS2 SOCS3 SOCS4 SOCS5 SOCS6 SOCS7 SOD1 SOD2 SOD3 SOST SOX2 SOX4 SOX5 SOX6 SOX9 SP1 SP3 SP4 SP7 SPARC SPATS2L SPCS3 SPDEF SPDL1 SPI1 SPOUT1 SPP1 SPPL3 SPRED1 SPRING1 SPRY2 SPRYD4 SPTLC1 SQSTM1 SRC SRF SRGAP1 SRGAP2 SRPRA SRPRB SRSF1 SRSF10 SRSF11 SRSF2 SRSF9 SRXN1 SSH3 SSNA1 SSR1 SSX2IP ST14 ST18 ST7L STAM2 STARD10 STAT1 STAT3 STAT5A STK3 STK4 STK40 STMN1 STOM STRADB STRN STX10 STX11 STX16 STX1A STX2 STX7 SUCLG2 SUFU SULF1 SULT1A1 SULT1E1 SURF4 SUZ12 SWAP70 SYNE1 SYNE2 SYNGR2 SYPL1 SYT1 TAB2 TAB3 TAC1 TACSTD2 TAF10 TAF4B TAF5L TAF9B TAFA1 TAGLN2 TAP1 TARBP1 TBC1D1 TBC1D14 TBC1D2 TBC1D8B TBCA TBCB TBCCD1 TBK1 TBP TBX19 TBX21 TCEAL1 TCF12 TCF21 TCF3 TCF4 TCF7L1 TCL1A TDG TDP1 TEAD1 TEK TENM2 TERF1 TERT TET1 TEX261 TEX30 TFAP2C TFAP4 TFDP2 TFF1 TFG TFPI2 TFRC TGFA TGFB1 TGFB2 TGFBI TGFBR1 TGFBR2 TGFBR3 TGIF1 TGIF2 THBS1 THEM4 THEMIS2 THRA THRB TIA1 TIAM1 TICAM1 TIMELESS TIMM8A TIMP1 TIMP2 TIMP3 TIRAP TJAP1 TJP1 TJP2 TLCD3A TLE1 TLE4 TLN1 TLN2 TLR2 TLR4 TM6SF1 TM9SF3 TMBIM1 TMC7 TMCO1 TMED10 TMED2 TMED3 TMED7 TMEM109 TMEM14A TMEM184B TMEM248 TMEM263 TMEM41B TMEM43 TMEM59 TMEM87A TMEM88 TMEM9B TMOD3 TMSB15A TMT1A TMX1 TNC TNF TNFAIP1 TNFAIP2 TNFAIP3 TNFRSF10A TNFRSF10B TNFRSF21 TNFRSF6B TNFSF10 TNFSF11 TNFSF12 TNFSF9 TNPO1 TNRC6A TNS4 TOB1 TOB2 TOM1 TOM1L1 TOMM20 TOMM34 TOPORS TOR4A TP53 TP53BP2 TP53I11 TP53INP1 TP63 TP73 TPD52L2 TPI1 TPM1 TPM2 TPM3 TPM4 TPPP TPPP3 TPRG1 TRA2B TRABD TRAF6 TRAK1 TRAM1 TRAPPC3 TRIB1 TRIB2 TRIB3 TRIM14 TRIM2 TRIM29 TRIM32 TRIM71 TRIP11 TRIP13 TRMT1 TRMT13 TRPS1 TRPV6 TSC1 TSC22D3 TSC22D4 TSG101 TSHZ3 TSKU TSPAN14 TSPAN15 TSPAN3 TSPAN4 TSPAN6 TSPAN8 TSPYL1 TSPYL2 TTC7A TTC8 TTC9C TTF1 TTK TTYH3 TUBA1A TUBB3 TUBB4B TUBB6 TUSC2 TWF1 TWF2 TWIST1 TWIST2 TXN2 TXNDC12 TXNIP TXNRD1 TXNRD2 TYMS UAP1 UBAP1 UBAP2 UBE2C UBE2F UBE2I UBE2J1 UBE2Q1 UBE2S UBE2V1 UBE4A UBQLN1 UBTD2 UBXN1 UCP2 UFL1 UGDH UGP2 UGT2B15 UGT2B28 UGT8 UHMK1 UHRF1 UHRF2 ULBP2 ULK3 UMPS UNC93B1 UNG UPF2 UQCRFS1 USF2 USO1 USP1 USP12 USP18 USP46 USP48 USP49 UST UTP15 UTRN UVRAG VAC14 VAMP2 VAMP3 VASP VCAM1 VCF1 VCL VDR VEGFA VEZF1 VEZT VHL VIM VKORC1 VMA22 VMP1 VOPP1 VPS18 VPS26A VPS35L VPS37C VPS39 VPS45 VPS4B VSNL1 VTI1B VWCE WASF2 WASF3 WBP1L WDFY1 WDR11 WDR37 WDR44 WDR6 WDR77 WDR82 WEE1 WFS1 WIPF1 WNK1 WNK4 WNT1 WNT3A WNT4 WNT5A WNT9B WT1 WWC1 XBP1 XIAP XPA XPNPEP3 XPO6 YAP1 YBX1 YES1 YIF1B YWHAG YWHAQ YWHAZ YY1 YY1AP1 ZAP70 ZBED3 ZBTB10 ZBTB18 ZCCHC24 ZEB1 ZEB2 ZFP36 ZFP36L1 ZFP36L2 ZFP91 ZFPM2 ZHX1 ZIC3 ZMPSTE24 ZNF148 ZNF175 ZNF208 ZNF217 ZNF226 ZNF236 ZNF248 ZNF254 ZNF264 ZNF28 ZNF302 ZNF384 ZNF395 ZNF493 ZNF513 ZNF559 ZNF561 ZNF611 ZNF622 ZNF652 ZNF763 ZNF790 ZNF804A ZNF83 ZNFX1 ZYX

Column: mmc5.xlsx-verified_TF_targets-ADAR
Caption: 2017, Sumazin et al., 2011. Data are provided in Tables S1, S2, S3, and **S4**  Table S4. Experimentally Verified miRNA and TF Targets, Related to Figure 1
Genes (555): AFF4 AHR AKNA ALYREF AP2B1 APEX1 AR ARHGAP35 ARNT ASCL1 ATF1 ATF2 ATF3 ATF4 ATF5 ATF6 ATF7 BACH1 BARX2 BCL11A BCL6 BHLHE40 BLVRA BMAL1 BMAL2 BNIP3 BRCA1 CBFB CCDC6 CDC6 CDCA7L CDX1 CDX2 CEBPA CEBPB CEBPD CEBPE CEBPG CEBPZ CHCHD3 CHD1L CIITA CNBP CREB1 CREB3 CREM CRTC1 CRTC2 CRTC3 CRX CTCF CTNNB1 CUX1 CXXC5 DBP DDIT3 DEAF1 DHX9 DLX3 DLX4 DLX5 DMRTA1 E2F1 E2F2 E2F3 E2F4 E2F5 E2F6 E2F7 E4F1 EBF1 EGR1 EGR2 EGR3 EGR4 ELF1 ELF2 ELF3 ELF4 ELK1 ELK3 ELK4 ELOF1 EN1 ENO1 EP300 EPAS1 ERF ERG ESR1 ESR2 ESRRA ESRRG ETS1 ETS2 ETV1 ETV4 ETV5 ETV6 ETV7 EZH2 FANCD2 FEV FLI1 FLT1 FOS FOSB FOSL1 FOSL2 FOXA1 FOXA2 FOXA3 FOXC2 FOXD1 FOXD3 FOXE1 FOXF1 FOXF2 FOXI1 FOXJ2 FOXK2 FOXL2 FOXM1 FOXN2 FOXO1 FOXO3 FOXO4 FOXP2 FOXP3 FUBP1 FUS GABPA GABPB1 GABPB2 GATA1 GATA2 GATA3 GATA4 GATA6 GBX2 GCM1 GCM2 GFI1 GFI1B GLI1 GLI2 GLI3 GRHL1 GTF2B GTF2I GTF2IRD1 GTF3A HBP1 HDAC1 HDAC3 HDGF HES1 HES2 HEY1 HEY2 HIF1A HINFP HIVEP1 HLF HLTF HMGA1 HMGA2 HMGB2 HNF1A HNF1B HNF4A HNF4G HNRNPA1 HNRNPAB HNRNPK HNRNPL HOXA10 HOXA11 HOXA13 HOXA5 HOXA7 HOXA9 HOXB1 HOXB7 HOXC10 HOXC11 HOXC13 HOXC4 HOXD10 HOXD8 HOXD9 HSF1 HSF2 IGFBP1 IKZF1 ILF3 ING1 INSM1 IRF1 IRF2 IRF3 IRF4 IRF5 IRF6 IRF7 IRF8 IRF9 JUN JUNB JUND JUP KCNIP3 KDM2B KDR KLF1 KLF10 KLF11 KLF12 KLF13 KLF15 KLF17 KLF2 KLF3 KLF4 KLF5 KLF6 KLF8 LEF1 LHX2 LHX4 LITAF LMO2 LMX1B LRPPRC LRRFIP1 LTF LYL1 MAF MAFB MAFF MAFG MAFK MAX MAZ MBD1 MCPH1 MECOM MEF2A MEF2B MEF2C MEF2D MEIS1 MEIS2 MEOX2 MITF MLXIPL MMP3 MSX2 MTA1 MTF1 MXD1 MXD4 MYB MYBL2 MYC MYCN MYF5 MYF6 MYOD1 MYOG MZF1 NANOG NAT10 NCOA1 NEUROD1 NEUROD2 NF1 NFAT5 NFATC1 NFATC2 NFATC3 NFATC4 NFE2 NFE2L1 NFE2L2 NFIA NFIB NFIC NFIL3 NFIX NFKB1 NFKB2 NFYA NFYB NFYC NKRF NKX2-1 NKX2-5 NKX2-8 NME2 NONO NOTCH1 NR0B1 NR1D1 NR1H2 NR1H3 NR1H4 NR1I2 NR1I3 NR2C1 NR2C2 NR2F1 NR2F2 NR2F6 NR3C1 NR3C2 NR4A1 NR4A2 NR5A1 NR5A2 NR6A1 NRF1 NRL NSD2 NUCLEOLIN ONECUT1 ONECUT2 OTX1 OTX2 PA2G4 PARP1 PATZ1 PAX2 PAX3 PAX5 PAX6 PAX8 PBX1 PBX2 PBX3 PDX1 PES1 PFDN5 PGR PHOX2A PHOX2B PITX1 PITX2 PITX3 PKNOX1 PLAG1 PLAGL1 PLAGL2 POU1F1 POU2AF1 POU2F1 POU2F2 POU2F3 POU3F1 POU3F2 POU4F1 POU4F2 POU5F1 POU6F1 POU6F2 PPARA PPARD PPARG PRDM1 PRDM10 PRDM2 PRKN PROP1 PUF60 PURA PURB RAD9A RARA RARB RARG RB1 RB1CC1 RBL1 RBMS1 RBPJ REL RELA RELB REST REXO1 RFX1 RFX2 RFX3 RFX4 RFX5 RORA RPA1 RPA2 RPA3 RREB1 RUNX1 RUNX2 RUNX3 RXRA RXRB RXRG SALL4 SATB1 SATB2 SETBP1 SFPQ SIN3A SIX1 SKI SKIL SLC22A1 SLC2A4RG SMAD1 SMAD2 SMAD3 SMAD4 SMARCA2 SNAI1 SNAI2 SOX10 SOX18 SOX2 SOX4 SOX6 SOX9 SP1 SP2 SP3 SP4 SP7 SPDEF SPI1 SPIB SREBF1 SREBF2 SRF SRY STAT1 STAT2 STAT3 STAT4 STAT5A STAT5B STAT6 STRAP TAL1 TBP TBPL1 TBX21 TBX3 TBX5 TCF3 TCF4 TCF7 TCF7L1 TCF7L2 TCFL5 TEAD1 TEAD3 TEAD4 TFAP2A TFAP2B TFAP2C TFAP2D TFAP2E TFAP4 TFCP2 TFCP2L1 TFDP1 TFDP2 TFE3 TGIF1 THAP1 THAP11 THAP7 THRA THRB TIAL1 TOPORS TP53 TP53BP1 TP63 TP73 TRERF1 TWIST1 TXK UBP1 UHRF1 USF1 USF2 VAV1 VDR VEZF1 VSX2 WT1 XBP1 XPA XRCC5 XRCC6 YBX1 YBX3 YY1 ZBTB16 ZBTB17 ZBTB2 ZBTB33 ZBTB44 ZBTB5 ZBTB7A ZBTB7B ZEB1 ZEB2 ZFHX3 ZFP36 ZFP64 ZIC1 ZIC2 ZNF134 ZNF135 ZNF143 ZNF148 ZNF16 ZNF174 ZNF184 ZNF189 ZNF202 ZNF219 ZNF224 ZNF239 ZNF24 ZNF267 ZNF274 ZNF281 ZNF300 ZNF35 ZNF350 ZNF362 ZNF384 ZNF395 ZNF398 ZNF417 ZNF419 ZNF444 ZNF653 ZNF671 ZNF76 ZSCAN18 ZSCAN9 ZXDA ZXDC
